Gene lists read by software from the paper's tables and supplementary files (Rummagene). Names were converted to human gene symbols, whatever the organism studied; row order is not kept.

Genes (6): GPANK1 BAG6 C6orf47 PRB3 MSH5 CLIC1
Column: 12903_2025_Article_5451.nxml-Table_4-Group_Name

Paper: PMC11734474
